Source: Rummagene, which extracts columns of genes from supplementary tables. Genes are given as human symbols even where the study used another organism, and not in the table's order.

Genes (474): A4GALT ABCC10 ACBD4 ACOT2 ACTB ADAT1 ADAT3 ADH5 ADNP AGAP5 AHDC1 AK4 AKAP9 AKT3 ALG2 ANKRD36 ANKRD39 ANKRD46 ANKRD9 ANKS6 ANP32A ANXA1 AP1S1 ARHGAP42 ARID3B ARL3 ARMC1 ASB6 ASS1 ASXL1 ATP5MC1 ATP5PD ATP6V1F ATXN7L3 AXIN2 B3GNT7 BBC3 BCAR3 BCL2L2 BCL2L2-PABPN1 BCL9L BMP7 BRAT1 BRMS1 BTAF1 BTG2 C3 CALU CAMKK2 CASP3 CCDC112 CCDC136 CCDC177 CCDC85C CCNG2 CCT7 CD2BP2 CDH3 CDK5RAP3 CDKN1C CEBPZ CELSR1 CEMIP2 CENPK CFAP300 CFDP1 CHAF1A CHD1 CHST6 CLCN2 CLDN10 CLK3 CLUH CNIH2 CNNM3 CNOT10 COA4 COL2A1 COMMD4 COMMD9 COMTD1 COPZ1 CORO1B COX19 COX6C COX8A CRB2 CSTF2T CTBP2 CTCF CWC22 CXCL5 CXXC5 CYB5A CYB5D1 CYBA D2HGDH DCLK1 DCTN1 DCTPP1 DDT DDTL DDX19B DDX23 DKK3 DNAJC6 DNAL1 DNTTIP2 DPCD DPM1 E2F4 ECE2 EIF4E EIF4G1 EIF5A ELMO3 EML1 EP300 EPHA2 EPHB4 ERG28 ESPL1 ETFA ETFB EXOC7 FABP6 FAHD2B FAM131A FAM168A FAM174B FAM185A FAR2 FBP1 FBXL18 FBXO41 FES FGFBP3 FGFR2 FGFR3 FHOD1 FIGNL2 FLNB FLNC FOXJ1 FSCN1 FURIN FZD7 GAL GALNT12 GARIN1B GCLM GDPD5 GJC3 GPATCH2L GPC6 GPHN GPR153 GPR27 GPS2 GRIP1 GRK6 GSTZ1 H3-3A HCN4 HDAC1 HDDC3 HERC2 HES1 HES3 HEXIM2 HNRNPH1 HOMEZ HPS1 HRC HROB ICMT ID2 ID3 IER2 IER5 IFIT5 IFT43 IGDCC3 IGF2BP1 IGSF8 IL17RA IMP3 INO80B INPPL1 IPO5 IQCE ITSN2 JAK1 KARS1 KCTD1 KCTD2 KDELR1 KDM4C KHDC1 KIF20B KIF26A KIF2C KLF12 KLF16 L3MBTL2 LCK LFNG LHX5 LIN7B LIPG LMAN2L LMO1 LRFN4 LRP8 LRRC20 LZTS2 MAGOH MAML1 MAN2A2 MAN2C1 MAP6 MAPK8IP1 MARCHF5 MARK2 MATCAP1 MBP MEPCE METAP1 MGAT1 MICAL2 MOCS3 MRAP2 MRPL19 MRPL43 MRPL48 MRPS5 MTFR1 MTHFD1 MTO1 MYCBP2 MYLK MYOF MYOZ1 MYOZ3 NAA38 NAA40 NAB2 NACC1 NAT9 NCOA1 NDUFAF7 NEIL1 NEURL4 NFAT5 NHERF1 NHSL3 NLN NOL11 NRIP3 NRP2 NRSN2 NTF3 NTMT1 NYAP1 P2RX4 PAAF1 PAM PANK1 PANK4 PAPLN PAPSS2 PARP16 PCCA PDE7A PDLIM1 PEG10 PEX10 PEX16 PHC2 PHKG2 PIK3R1 PILRA PKDCC PLCD3 PLEKHB1 PLEKHG4 POLE4 POLR2J2 POLR2K POMT2 PPFIA3 PPP1R12C PPP1R16A PPP1R35 PPP1R3C PPP1R9A PRADC1 PRC1 PRRC2B PRXL2B PSEN1 PSMD2 PSMD9 PTMA PTP4A3 PTPDC1 PTPN9 PTPRCAP PXN PYGM PYROXD2 RAB11FIP5 RAB17 RAB37 RAB6A RAP1GAP2 RAP2A RARG RASGRP2 RBCK1 RBM22 RBX1 RCCD1 RCE1 RCN2 RCOR1 RCOR2 RECQL5 REEP3 REXO1 RHOF RIC3 RND1 RNF19A RNF220 ROR2 RPL17 RPL22 RPL4 RPN2 RPP30 RPS6KA1 RPS6KB2 RRP15 RTKN RUFY1 RUNX1T1 SAE1 SALL1 SAP30BP SCAPER SCYL1 SEC61B SEL1L SEMA4C SERPINA5 SERPINE2 SERPINH1 SERTAD2 SETD1B SETD3 SFXN2 SFXN5 SGCE SH2D3A SH3GL1 SIN3A SIPA1L1 SIRT1 SIRT4 SIVA1 SLAIN1 SLC12A9 SLC1A5 SLC38A12 SLC4A5 SLC61A1 SLMAP SMAD3 SMARCA4 SMC5 SMOC1 SMUG1 SMYD5 SNAPC5 SNF8 SNUPN SNX33 SOX12 SOX21 SPEN SPRY4 SPTLC2 SRC SREK1 SRP14 SRPK2 SRRT SRSF5 STAT6 STON2 STRA6 STRBP STX10 SYCE1L TBC1D10B TERF1 TERF2IP TGFB2 TGFBR1 TIMM10 TJAP1 TLE3 TMEM121B TMEM170A TMEM208 TMEM231 TMEM88 TMUB2 TNFRSF25 TNRC6C TP53I11 TRAF2 TRIB3 TRIM4 TRIM41 TRIM52 TRIM71 TRIM8 TRIP10 TRIP6 TRMT1 TRPM3 TRPM4 TSC22D4 TTLL5 TUBA1A UBE2Z UBTF UCP2 UNC45A USP54 VDAC2 VGF VPS33B VRK1 VSIG10L VWA8 WDR54 WLS XTBD1 YAP1 YBX2 YIF1A YWHAZ ZBTB17 ZBTB18 ZBTB38 ZBTB46 ZFP62 ZIC2 ZIC5 ZNF2 ZNF385B ZNF398 ZNF425 ZNF48 ZNF514 ZNF581 ZNF784 ZNG1F ZRANB1 ZWILCH ZYG11B
Column: media-3.xlsx-48hrs_GSEA-Gene_Symbol

Genes (475): A4GALT AARS1 ABCC10 ACBD4 ACTB ADAM22 ADAT3 ADCY6 ADH5 AHDC1 AK4 AKAP5 AKAP9 AKT3 ALG2 ALMS1 ANAPC15 ANKRD36 ANKRD36B ANKRD39 ANKRD46 ANKRD6 ANKRD9 ANKS6 AOPEP AP1G1 AP1S1 ARAP1 ARHGAP42 ARL3 ARMC1 ARMC7 ASB6 ASS1 ASXL1 ATAD1 ATP2B1 ATP5MC1 ATP5PD ATP6V0D1 ATP6V1F ATXN1L AXIN2 BABAM1 BARHL1 BBC3 BCAR3 BCL2L2 BCL2L2-PABPN1 BCL9L BMP7 BRAT1 BRMS1 BTAF1 BTG1 BTG2 C18orf32 C1orf216 C20orf96 C22orf23 CACNB3 CALU CAMK2N2 CAMKK2 CAND1 CCDC136 CCDC14 CCDC177 CCDC85C CCNG2 CCT7 CCZ1 CD2BP2 CDC16 CDC7 CDK14 CDK5RAP3 CDKN1C CDR2L CEBPZ CECR2 CELSR1 CFAP300 CHAF1A CHD1 CHD3 CKS2 CLCN2 CLDN10 CLDN12 CLUH CMTR1 CNIH2 CNNM3 CNNM4 CNOT10 CNTFR COA4 COBL COG4 COL2A1 COMMD9 COPZ1 COX6C COX8A CRB2 CSTF2T CTBP2 CTCF CWC22 CXXC5 CYB5A CYB5D1 CYBA D2HGDH DBX1 DCLK1 DCTN3 DCTPP1 DDX19A DDX19B DDX23 DEAF1 DGKH DGUOK DNAJC6 DNTTIP2 DRD4 DUSP6 DYM E2F4 ECE2 EIF4E EIF4G1 ENHO EP300 EPHA2 EPHB4 EPN1 EPS8L2 ESPL1 ETFB EXOC7 EXOSC6 FAHD2B FAM131A FAM168A FAM174B FAR2 FBLIM1 FBP1 FBXL18 FBXO41 FCSK FES FGFBP3 FGFR2 FGFR3 FHOD1 FIGNL2 FLNC FLT4 FOXH1 FOXJ1 FSCN1 FURIN FZD7 GALNT12 GARIN1B GCLM GPATCH2L GPC6 GPR153 GREB1L GRIP1 GRK6 GRSF1 GSC H3-3A HDAC1 HDDC3 HDHD2 HERC2 HES1 HES3 HEXIM2 HK1 HMGN2 HNRNPH1 HOMEZ HPS1 HTATIP2 ICMT ID2 IDH2 IER2 IER3IP1 IER5 IFIT5 IGDCC3 IGDCC4 IGF2BP1 IGLON5 IL17RA INPPL1 IPO5 IQCE IRF7 ITSN2 JAK1 KCTD1 KCTD2 KCTD6 KDELR1 KHDC1 KIF20B KIF26A KIF2C KIF3B KLF16 L3MBTL2 LAMTOR1 LDLRAD3 LFNG LGI1 LHX5 LIM2 LIN7B LIPG LMAN2L LMO1 LRFN4 LRP8 LRRC17 LRRC20 LRRC8B LRTOMT MAGOH MAML1 MAN2A2 MAP1B MARK2 MARVELD3 ME3 MEPCE METAP1 MGAT1 MRPL48 MRPS5 MTFR1 MTHFD1 MTO1 MVD MYLK MYOZ3 NAA38 NAA40 NACC1 NAT9 NAV1 NCOA1 NCOA2 NDUFAF7 NFE2L1 NHERF1 NHSL3 NR2F2 NRIP3 NRP2 NRSN2 NTF3 NTMT1 NUMA1 NYAP1 OTUB1 P2RX4 PAAF1 PABPC1 PABPN1 PAM PANK1 PANK4 PAPLN PAPSS2 PARP16 PCCA PCDHGC3 PCDHGC4 PDE6D PDE7A PDLIM1 PDPR PEX10 PHC2 PHLPP2 PIK3R1 PKDCC PLCD3 PLEKHB1 PLEKHG4 PLEKHG5 POLR2F POLR2K PPFIA3 PPP1R12C PPP1R16A PPP1R35 PPP1R3C PPP1R9A PRADC1 PRC1 PRRC2B PRXL2B PSEN1 PSMD2 PTEN PTMA PTPDC1 PXN PYGM PYROXD2 RAB11FIP5 RAB1B RAB37 RAB6A RAP1GAP2 RAP2A RARG RBCK1 RBM22 RBX1 RCCD1 RCE1 RCOR1 RCOR2 RECQL5 REXO1 RHOF RIC8B RIN1 RND1 RNF152 RNF19A RNF220 ROR2 RPL17 RPL17-C18orf32 RPL22 RPN2 RPP25L RPP30 RPS6KA1 RRP15 RUFY1 RUFY3 SALL1 SAP30BP SAXO6 SCUBE2 SCYL1 SDK2 SEC61B SECISBP2 SEL1L SEMA3E SEMA4C SEPTIN11 SERPINA5 SERPINE2 SERTAD2 SESN3 SETD3 SF3B3 SFXN2 SFXN5 SH3GL1 SIPA1L1 SIRT4 SIVA1 SLAIN1 SLC12A9 SLC16A5 SLC1A5 SLC29A2 SLC38A12 SLC61A1 SLC67A1 SMAD3 SMC5 SMOC1 SMUG1 SMYD5 SNF8 SORBS1 SOX1 SOX10 SOX12 SOX13 SOX21 SPEN SRP14 SRPK2 SRRT SRSF5 ST3GAL2 ST8SIA2 STAMBP STON2 STRBP STX10 STX6 SULF1 SUPV3L1 TBC1D10B TERF1 TET3 TGFB2 TGFBR1 TIMM10 TJAP1 TLE3 TMEM121B TMEM208 TMEM80 TMEM88 TMEM9B TNFRSF19 TNFRSF25 TP53I11 TRAF2 TRAM1 TRIM41 TRIM52 TRIM71 TRIM8 TRIP6 TRMT1 TRPM3 TRPM4 TSC22D4 TSPAN15 TUBA1A UBE2Z UCP2 UNC45A VPS33B VRK1 VSIG10L VWA8 XNDC1N XTBD1 YAP1 YIF1A YWHAZ ZBTB17 ZBTB18 ZBTB38 ZBTB46 ZC3H18 ZFHX4 ZFP62 ZIC2 ZIC5 ZNF2 ZNF385B ZNF48 ZNF514 ZNF581 ZNF706 ZNF710 ZNF784 ZNG1F ZRANB1 ZSCAN20 ZYG11B
Column: media-3.xlsx-72hrs_GSEA-Gene_Symbol

Genes (488): A4GALT ABCA1 ABCC10 ABL1 ACAP1 ACBD4 ACTB ADAMTS8 ADAP1 ADAT1 ADAT3 ADCY6 ADCY9 ADNP ADSS1 AHDC1 AKAP5 AKAP7 AKT1 AKT3 ALG2 ANKRD9 AP1S1 AP2S1 APLP2 AQR ARFRP1 ARHGAP35 ARHGAP39 ARHGAP42 ARL3 ARSB ASB6 ASS1 ASXL1 ATP1A2 ATP5MC1 ATP5PD ATP6V1F ATXN7L3 AXIN2 B3GALT1 B3GNT7 B4GALT2 BABAM1 BAD BBC3 BCL2L2 BCL2L2-PABPN1 BCL9L BDNF BIK BIN1 BMP7 BRAT1 BTG2 C18orf32 C1orf216 C20orf96 CACNA2D2 CACNG7 CALU CAMK2N2 CAMKK2 CANX CASP3 CCDC112 CCDC136 CCDC14 CCDC24 CCNG2 CCNI CCNJL CCT7 CCZ1 CD2BP2 CDK14 CDK5RAP3 CDKAL1 CDKN1C CEBPZ CECR2 CENPV CHAF1A CILK1 CLCN2 CLP1 CLUH CNOT10 COBL COL18A1 COL2A1 COMMD9 COMTD1 COPZ1 COX19 COX8A CRAT CRB2 CRIPTO CTBP2 CWC22 CXCL12 CXXC5 CYB5D1 DCLK1 DCTN4 DCTPP1 DDT DDTL DDX23 DNTTIP2 DOLK DPM1 DYM E2F2 ECE2 EDNRB EFR3A EIF3I EIF4G1 EIF5A ELAVL2 ELMO1 EML2 ENDOV EP300 EPB41L1 EPHA2 EPHB4 ERI3 ESPL1 ETAA1 ETFA ETFB EXOC7 EXOSC2 FABP6 FAM131A FAR2 FASN FBLIM1 FBLN1 FBXL18 FBXL7 FBXO41 FBXO9 FES FGFR2 FGFR3 FIGNL2 FIZ1 FKBP11 FKBP2 FLNB FLNC FLT1 FLT4 FOXH1 FOXI3 FOXJ1 FSCN1 FUBP3 FURIN FZD7 GAL GARIN1B GCLM GLDC GPATCH2L GPR137 GPR153 GPS2 GRK6 GSTO1 GSTO2 H3-3A HDAC1 HDDC3 HES1 HES3 HEXIM2 HMGN2 HNRNPF HNRNPH1 HOMEZ HRC HROB HTATIP2 ICMT ID3 IER2 IER5 IGDCC3 IGF2BP1 IGLON5 IGSF8 IL17RA IMP3 IMP4 IQCE ITSN2 KARS1 KCNG1 KCTD1 KCTD11 KCTD2 KDELR1 KDM4C KHDC1 KIF26A KIF2C KIFC2 KLF16 KPNB1 L3MBTL2 LCK LETM1 LFNG LIMK2 LIN7A LIN7B LIPG LRP8 LRRC14 LRRC2 LRRC8A MAGOH MAML1 MAN2A2 MAP3K2 MAPK8IP1 MARCKSL1 MARK2 MED19 MGAT1 MNAT1 MOCS3 MRAP2 MTHFD1 MTO1 MYB MYLK MYOZ3 MZT2B NAA38 NAA40 NAB2 NACC1 NCOA1 NDUFAF7 NEURL4 NFE2L1 NHSL3 NR2F6 NRIP3 NRP2 NRSN2 NSMCE4A NTMT1 NUP188 NYAP1 OTUB1 P2RX4 PABPN1 PACSIN2 PAM PANK4 PAPSS2 PCCA PCDHGC3 PDE6D PEDS1 PEX16 PGGT1B PHC2 PHKG2 PHYHD1 PIF1 PIK3R3 PKNOX1 PLA2G7 PLCB3 PLCD3 PLEKHB1 PLEKHG5 PLEKHM2 PLEKHO2 POLR2K POMGNT1 PPFIA3 PPM1N PPP1R12C PPP1R14B PPP1R16A PRADC1 PRC1 PREX1 PRKD3 PRRC2B PRXL2B PSMD2 PSMD9 PTMA PTP4A3 PTPN18 PTPN9 PWP1 PWWP2A PXN PYGM RAB12 RAB17 RAD50 RAD54L RANBP17 RANGAP1 RAP1GAP2 RAPGEF1 RARG RASA3 RASGEF1A RASGRP2 RBCK1 RBM22 RBM23 RBPMS2 RBX1 RCCD1 RCOR1 RCOR2 RECQL4 REXO1 RHOF RIMKLB RND1 RNF19A RNF220 RPL17 RPL22 RPS6KA1 RPS8 RPTOR RRP15 RTN2 RTN4RL2 RUFY1 S100PBP SAE1 SALL1 SAR1B SCAPER SCYL1 SEC24A SEC61B SEL1L SEMA6B SERPINB1 SERPINB9 SERPING1 SETD1B SF1 SFXN2 SFXN5 SH2D3A SH3GL1 SIPA1L1 SIRT1 SIVA1 SIX4 SLAIN1 SLC12A9 SLC1A5 SLC22A23 SLC33A2 SLC43A1 SLC43A3 SLC61A1 SLC6A9 SLMAP SMARCA4 SMC5 SMIM20 SMIM3 SMPD4 SMUG1 SMYD2 SMYD5 SNF8 SNUPN SNX33 SOX12 SOX13 SPEN SPINDOC SPP1 SPRY1 SPRY4 SRC SRPK2 SRRT STAT6 STK32C STON2 STX10 STX6 TBC1D10B TBC1D20 TENM3 TERF2IP TIMM10 TJAP1 TMEM120B TMEM121B TMEM143 TMEM231 TMEM234 TMEM53 TMEM88 TMUB2 TMX2 TNFRSF25 TNRC6C TP53I11 TRAF2 TRIB3 TRIM41 TRIM52 TRIM71 TRIM8 TRIP10 TRIP6 TRMT1 TRPM3 TRPM4 TSC22D4 TSHZ3 TTC1 TTLL1 TUBA1A TUBA1C UBE2L6 UBE2Z UBTF UNC45A USE1 USP7 VASP VDAC2 VEGFB VMA22 VWA8 WRAP73 XTBD1 YAP1 YARS1 YBX2 YWHAZ ZBTB17 ZBTB18 ZBTB38 ZBTB44 ZBTB46 ZC3H18 ZDHHC5 ZFP62 ZFTRAF1 ZGPAT ZIC2 ZIC5 ZNF239 ZNF282 ZNF318 ZNF398 ZNF425 ZNF48 ZNF485 ZNF577 ZNF579 ZNF581 ZNF613 ZNF649 ZNF784 ZNF786 ZNF827 ZNG1F ZNRF3 ZRANB1
Column: media-3.xlsx-Collapsed_GSEA-Gene_Symbol

Paper: PMC11142193 (part 5 of 5)
